Paper: PMC11529073
Source: Rummagene, which extracts columns of genes from supplementary tables. Genes are given as human symbols even where the study used another organism, and not in the table's order.

Column: 12872_2024_4286_MOESM1_ESM.xlsx-Tabelle1-Unnamed_2
Genes (30): ABCC9, ACTN2, AKAP9, CACNA1C, CACNA2D1, CASQ2, CAV3, DSC2, DSG2, DSP, FLNC, JPH2, KCNH2, KCNJ2, KCNQ1, LAMA4, LMNA, MYBPC3, MYH6, MYH7, NEXN, PKP2, PRKAG2, RBM20, RYR2, SCN5A, SNTA1, TMEM43, TTR, VCL
